Gene lists read by software from the paper's tables and supplementary files (Rummagene). Names were converted to human gene symbols, whatever the organism studied; row order is not kept.

Genes (9): MEIS1 MEIS2 MEIS3 PBX1 PBX2 PBX3 PBX4 PKNOX1 PKNOX2
Column: dvdy0243-0059.nxml--Homo_sapiens
Caption: Table**1**  Correspondence of TALE Gene Symbols Between Danio Rerio, Mus musculus and Homo SapiensPREP1PREP2MEIS1MEIS2MEIS3PBX1PBX2PBX3PBX4

Paper: PMC4232920
